Paper: PMC4891075
Source: Rummagene, which extracts columns of genes from supplementary tables. Genes are given as human symbols even where the study used another organism, and not in the table's order.

Column: oncotarget-07-09666.nxml--Gene
Caption: Table **3**  Top-5 down- and top-5 over-expressed genes in patients who achieved CR, as compared to patients who achieved PR/SDCCND1DKK1JAK1RUNX3TGFB1IKZF1CCND2ITGB1ENTPD1CAV1HELLSYES1
Genes (12): CAV1 CCND1 CCND2 DKK1 ENTPD1 HELLS IKZF1 ITGB1 JAK1 RUNX3 TGFB1 YES1
